Paper: PMC5889534
Source: Rummagene, which extracts columns of genes from supplementary tables. Genes are given as human symbols even where the study used another organism, and not in the table's order.

Column: 13287_2018_839_MOESM2_ESM.docx-0-Gene_Symbol
Caption: cells were used as positive control. The primer sequences are presented in Additional file **2**  Table S2. presenting primers used for characterization of hepatocytic functions. (DOCX 14 kb)
Genes (9): AFP, ALB, CYP3A4, GAPDH, NANOG, POU5F1, SOX2, TAT, TDO2
